Paper: PMC3477555
Source: Rummagene, which extracts columns of genes from supplementary tables. Genes are given as human symbols even where the study used another organism, and not in the table's order.

Column: TSWJ2012-205038.nxml--Symbol; TSWJ2012-205038.nxml--Gene
Caption: organelle stability, and cell signalling/communication and pathways associated with p53 signaling and IL-6 signaling (**Table 7**)  The biological functions associated with the time- and dose-responsive genes as determined using Ingenuity Pathway Analysis softwareCD14MAFBNPTX1SPP1TRIB3VIM
Genes (6): CD14 MAFB NPTX1 SPP1 TRIB3 VIM
